Source: Rummagene, which extracts columns of genes from supplementary tables. Genes are given as human symbols even where the study used another organism, and not in the table's order.

Genes (6): BHMT GNRH1 LEP NOS1 NOS3 UCP1
Column: DataSheet1.docx-4-Upstream_Regulator

Paper: PMC11211584
